Gene lists read by software from the paper's tables and supplementary files (Rummagene). Names were converted to human gene symbols, whatever the organism studied; row order is not kept.

Genes (29): BLTP3A, MICA, HLA-DQA1, UBD, HLA-B, HLA-C, POU5F1, MICB, HLA-F, HLA-DPB1, TSBP1, HLA-DQB1, NOTCH4, BAG6, SMIM29, MUC22, BTNL2, HMGA1, HLA-E, BAK1, C2, HLA-DRB1, AGER, OR2J2, TAF11, ATF6B, TRIM27, TCF19, HLA-A
Column: supplementary_table_ddab016.xlsx-Supplementary_Table_4-Unnamed_5
Caption: of association (PPA) > 0.8 for single SNP analyses using the ‘coloc’ method (16) (**Supplementary Material, Table S3**)  Click here for additional data file

Genes (19): SF3B1, RPRD2, PCDHA8, CLCN3, RERE, GATAD2A, PCCB, CNTN4, NEK4, CNPPD1, GNL3, ELAC2, TAOK2, INO80E, TMEM81, THOC7, ABCB6, RETREG2, FURIN
Column: copy_of_supplementary_tables_final_tgr_(3)_ddab016.xlsx-Table_S5-Table_5_Comparison_of_brain-derived_effects_for_schizophrenia_with_other_studies
Caption: identified 52 genes which had a genetically predicted effect on more than one outcome (**Supplementary Material, Tables S13**)  Click here for additional data file

Genes (29): GABRA2, DNAJA3, SACK1H, ATP2A2, AS3MT, PCDHAC1, CPEB1, FAM114A2, STAR, JRK, TMEM81, GLT8D1, NDUFAF2, DNAJC11, DHX35, PDF, REXO1, MAPK3, SATB2, RASA3, CYB5D2, PCDHA7, CRELD2, STIMATE, NDFIP2, ITIH4, COG8, PXDNL, CUL9
Column: copy_of_supplementary_tables_final_tgr_(3)_ddab016.xlsx-Table_S5-Unnamed_8
Caption: identified 52 genes which had a genetically predicted effect on more than one outcome (**Supplementary Material, Tables S13**)  Click here for additional data file

Genes (17): SNAP91, PHETA2, NEURL1, CEP170, NAGA, DDHD2, KCNN3, KMT5A, XPNPEP3, TYW5, TRIM37, MED8, PPP1R13B, MPHOSPH9, SDCCAG8, EMB, SF3B1
Column: copy_of_supplementary_tables_final_tgr_(3)_ddab016.xlsx-Table_S5-Unnamed_9
Caption: identified 52 genes which had a genetically predicted effect on more than one outcome (**Supplementary Material, Tables S13**)  Click here for additional data file

Genes (19): ALMS1, VPS29, TOM1L2, WBP2NL, CGREF1, MAPK11, STAT6, HAPLN4, PCDHA2, MCHR1, JKAMP, DOC2A, TEK, MED30, NT5C2, MAU2, CALN1, FAM53C, SLC45A1
Column: copy_of_supplementary_tables_final_tgr_(3)_ddab016.xlsx-Table_S5-Unnamed_10
Caption: identified 52 genes which had a genetically predicted effect on more than one outcome (**Supplementary Material, Tables S13**)  Click here for additional data file

Genes (18): SLC25A17, ELAC2, TSNAXIP1, ELOVL7, AS3MT, DCC, NDUFA2, PTBP2, NDUFAF2, SLCO4C1, NAT8, GLT8D1, FANCL, STIMATE, ATP2A2, ZSCAN29, CORO7, LRP8
Column: copy_of_supplementary_tables_final_tgr_(3)_ddab016.xlsx-Table_S5-Unnamed_11
Caption: identified 52 genes which had a genetically predicted effect on more than one outcome (**Supplementary Material, Tables S13**)  Click here for additional data file

Genes (18): PCDHAC1, ITIH4, DNAJC11, STAR, COG8, MAPK3, PCDHA7, SACK1H, JRK, CYB5D2, DNAJA3, TMEM81, SATB2, CPEB1, CUL9, PXDNL, PDF, DHX35
Column: copy_of_supplementary_tables_final_tgr_(3)_ddab016.xlsx-Table_S5-Unnamed_12
Caption: identified 52 genes which had a genetically predicted effect on more than one outcome (**Supplementary Material, Tables S13**)  Click here for additional data file

Genes (11): NDFIP2, CRELD2, SEPTIN10, FAM114A2, CPNE7, PRMT7, REXO1, ZMAT2, GABRA2, RASA3, TSNAXIP1
Column: copy_of_supplementary_tables_final_tgr_(3)_ddab016.xlsx-Table_S5-Unnamed_13
Caption: identified 52 genes which had a genetically predicted effect on more than one outcome (**Supplementary Material, Tables S13**)  Click here for additional data file

Genes (173): COL7A1, NEK4, CKB, ATF7IP, MAP1LC3B, CNNM4, ANKK1, HYAL3, FCER1G, GCC1, AKT3, NCOA6, ZNF165, ZNF668, SLTM, FAM241A, DHFR2, DGKZ, DNPH1, CCHCR1, ZNF324B, BTN2A2, CGGBP1, ARFGEF2, PBRM1, SPNS1, ZNFX1, SEPTIN4, CELSR3, MAP1LC3A, ZBTB22, STK24, UBA7, HSPE1, PEF1, GNAI2, ITIH3, ACE, MED27, ITIH4, ALG12, FAM216A, MAPK3, DISP2, CRTC2, EGFL8, ARL6IP4, TRMT61A, MAPT, PAFAH1B1, SGF29, FAM120AOS, TRIM10, CLP1, ZMIZ2, TAL1, INO80E, EP300, EXT1, SH2B1, GDPD3, IMPDH2, THRB, MMRN1, NR1H3, LRRC37A2, TMED4, TIE1, CEP57, OGFOD2, CYP21A2, EDEM2, RNF123, GRK6, PIGO, RPS6KL1, JMJD1C, MAU2, ZNF660, RALGPS1, MICU1, MAPK7, ZNF823, MS4A6A, GOSR1, EIF3C, PRKAR2A, MCHR1, CNPPD1, GNL3, CDC14B, CADM2, CSE1L, SND1, NPIPB7, TMX2, TUFM, BAG5, MAST4, CEP170, GID4, RABGAP1L, PRSS36, RPS26, RIN3, METTL9, FDFT1, ERBB3, TRMT10C, CCS, CASS4, L3MBTL2, KIAA1143, GAPVD1, KANSL1, NEGR1, DENND1B, MARK3, ATP2A1, FAM76B, TEF, RAPSN, CYB561D2, BIN1, SOWAHC, BTN3A2, MON1A, RBM6, HLA-G, CNNM2, EIF3CL, ZBED4, RNF4, PCCB, CDHR1, CDC20, ALMS1, TUSC2, IK, YJEFN3, IRF4, BAK1, NDUFA2, GAPT, MBNL2, IPO9, AP4E1, ACVR1B, KCNG2, B4GALT3, SREBF1, B3GLCT, NEU1, FBXO31, LMAN2L, KCNIP2, PTPA, PBX2, WDR55, NEIL2, LYG1, SLC26A6, MGAT3, TAS2R60, BCKDK, ZNF197, ACTN1, PRSS16, ZBTB35, BEND4, MYO19, ZMYM4, PLEKHM1
Column: copy_of_supplementary_tables_final_tgr_(3)_ddab016.xlsx-Table_S7-Supplementary_Table_7_Transcriptome-wide_Mendelian_randomization_study_results_using_whole_blood_derived_data
Caption: identified 52 genes which had a genetically predicted effect on more than one outcome (**Supplementary Material, Tables S13**)  Click here for additional data file

Genes (67): TMEM216, FIBP, RPRD2, CNPPD1, STX1B, MYO19, MGAT3, INO80E, GNL3, SLC12A5, LRRC37A, CTSW, RHEBL1, NSF, PSEN2, ALG5, CTSC, PLEKHM1, THUMPD3, ZNF585A, STK4, KIFC2, TNFRSF10A, GGNBP2, PTPMT1, C1QTNF4, ST6GAL2, SLC7A8, PRKAR2A, PRSS36, LRRC37A2, NEGR1, ZNF501, SF3B1, GATAD2A, ACE, CNTN4, SP100, MRM1, FURIN, PCCB, COX6A1, CYP2D6, RERE, PCDHA8, NMB, EIF3C, NEK4, MED24, NR1H3, LMOD1, PSME4, GSDME, TRIOBP, MCM3AP, VIPR2, FCER1G, TAOK2, SERPINA1, MAPT, THOC7, HAPLN4, FADS1, CUL9, SLC25A12, SLC11A1, CDC14B
Column: copy_of_supplementary_tables_final_tgr_(3)_ddab016.xlsx-Table_S13-Supplementary_Table_13_Effects_which_survived_multiple_testing_corrections_in_our_phenome-wide_analysis
Caption: identified 52 genes which had a genetically predicted effect on more than one outcome (**Supplementary Material, Tables S13**)  Click here for additional data file

Paper: PMC9990996
